Paper: PMC12627232
Source: Rummagene, which extracts columns of genes from supplementary tables. Genes are given as human symbols even where the study used another organism, and not in the table's order.

Column: MCO2-6-e70500.nxml-TABLE_1-HDAC_isozymes
Genes (7): HDAC10 HDAC2 HDAC3 HDAC5 HDAC7 HDAC8 HDAC9
